Gene lists read by software from the paper's tables and supplementary files (Rummagene). Names were converted to human gene symbols, whatever the organism studied; row order is not kept.

Genes (5): TLR6, TLR2, TLR1, GAPDH, IL6
Column: v1.xml-Table_1-Gene

Paper: PMC3110513
